Gene lists read by software from the paper's tables and supplementary files (Rummagene). Names were converted to human gene symbols, whatever the organism studied; row order is not kept.

Genes (1493): SMPD3, GGA1, MYLK4, LRRC59, SPR, METTL4, ZNF169, F2, IFITM2, ATXN7L2, AQR, EVI2A, ASPM, IFIT1, MCPH1, PUM2, TOR4A, GCNT4, MTF1, TMBIM1, STRN, RCN2, CLDN1, MBD4, SLC16A9, TBC1D8B, FSCN2, PLN, PIK3R5, ADAM8, CYP26B1, PRSS23, RAB42, TRIM54, SLC67A1, PPP1R37, NAGPA, TMEM116, INCA1, PFKFB1, MAOB, RNF112, MPDU1, ZNF326, NSL1, VPS9D1, ZNF142, POLR3D, E4F1, TSR2, SLC5A2, IFT27, UHRF1, RPS29, TMC6, EI24, JAG2, CDH17, ATP6V0B, ARSL, GNPNAT1, PNPLA1, MMS19, ACVR1, NIBAN2, CALD1, B2M, S100A1, DIPK1C, IGFBP2, PTGR1, TTC12, MORN1, ESRRB, YJU2, CDH22, SUPT5H, TIMD4, FOXD3, MORN4, SLC7A6OS, RAI1, B4GALNT3, MCM4, UPF2, S100A9, SLC4A11, PTGES3, ESM1, HMGCS1, ASB18, F3, CRTC1, PLEKHA4, TH, POLD1, ABCF1, UTP20, NLRP1, ZBTB2, GREB1, PI16, ASNS, WDPCP, STX12, NSF, THEMIS2, TRIM68, NOL9, TMEM80, TSR1, ARPC3, PTMS, ANXA1, ECI2, PLB1, RIOK3, ZSCAN20, C1orf54, ZC3H15, EMX2, SEC22C, SRP68, KLHDC4, PWWP2B, ATP5F1B, GUCY1A1, MN1, FBXW7, MAP4K5, SHARPIN, MPP7, EPHA3, ZNF711, THBS4, HCRTR1, DTWD1, ELF1, ADGRG5, LIN37, ELOVL5, ZMAT5, LINS1, PRKCZ, TPT1, ATP23, INO80, EBF2, PPM1M, SLC26A11, TYW5, CADM3, RBM34, GPR157, SLC25A23, MBOAT2, SPHK1, INTS1, CNIH4, ENTPD4, LCP2, STK11, TIAM1, HGS, MASP1, WBP2, NFATC4, VPS36, CPZ, ZNF684, ZZEF1, PEX5L, SERTAD4, ADAMTS6, FMO3, RBM3, NSMCE2, PAIP2B, APLP1, LLPH, B9D1, CRABP2, RPS4Y1, SMIM12, RYR2, FLRT3, FGF1, TRAF3IP2, ISYNA1, LSG1, CDK2, ELMOD3, AGER, FICD, PLVAP, NINJ2, PIH1D2, PNPLA8, SNAI3, GTF3C2, ATP5MK, DIXDC1, RBP1, IL10RA, FOSL2, ALG2, LARS1, GSTA2, CCDC149, RXFP1, IRS2, SNRPD3, GOLPH3L, THAP8, ZNF391, TECPR2, RALGAPB, SAV1, DLGAP1, PTGDS, VPS28, BAK1, PXYLP1, PLPP2, KRT4, PTPRCAP, FMO4, PNRC1, PGAP6, EXOSC1, MFSD6, PDE3B, PREX1, BAIAP2L2, DKK3, SLC33A2, SETDB1, DHRS12, TSPAN4, RUSC2, CEP95, NEK11, SUCNR1, EIF1AD, TPK1, SH2D6, PSEN2, GAL3ST4, CFAP61, HABP4, GDPD3, SLC35E4, JCAD, TARS3, NR1H2, NCS1, LDAF1, TNFRSF11B, JOSD1, NUP210, ZNF827, CHL1, PCGF3, MED15, NMT1, CLCN6, MFSD2A, MYBBP1A, SNX11, REXO4, ARSB, MTG2, GPC4, HAS3, ADRB2, DNMT3A, CCNY, FARP2, TCHP, MCMBP, TNFRSF6B, SGIP1, ZBTB48, B3GAT3, PTHLH, SLC25A43, H3-5, MYH7, ANXA11, DOCK11, SH2B1, EPHA2, PLA2G7, PARM1, CHD1L, SDF2L1, SUN2, CDH6, SREK1, PPARD, RALGAPA2, HCN2, CDCA7, NDUFAF6, SMAP2, MFHAS1, MDH1, PKNOX2, TRIM66, TYK2, CNP, CDK12, MRPS9, ARG2, FCGR1A, NSDHL, PSMG2, FIGNL1, TRAPPC5, XYLT1, ACTB, PCDH18, DNAH11, THBS2, AQP3, TRAIP, CTDSP1, ILKAP, FIP1L1, CYP4F2, PA2G4, RECQL5, CAPRIN2, SLC2A1, GCA, TSPYL2, SLC6A14, FAAP24, EPHB3, CLIP3, BCKDHA, CEP170B, FANCE, HSPA5, INPP5E, DTX2, GPR137B, GPRC5C, FAF2, SPARCL1, POSTN, FDXACB1, STC1, NAAA, HS1BP3, POLR3C, SEC22A, POLG, COL13A1, FGD3, SERPINB8, CSTF3, NFKBID, EBPL, PML, PPP1R13B, ZIC1, UBA52, MAFF, METTL21C, CPT2, CCND2, NXPE4, CD163L1, UBN1, IFI35, PDCD2, NLK, RCC1L, CTPS2, CCDC137, MMP23B, ATF3, UIMC1, VSTM1, COXFA4, CPT1B, DLGAP3, BTBD2, CASS4, MANEA, ST8SIA5, ABHD5, MYH11, MRPS25, GIMAP7, ACVR2A, TIMMDC1, WDR6, ZNF219, PRDM4, PDE4B, NONO, GPR34, CA5B, BCL2L2, SMAGP, SLC30A5, ACTR1A, ZNF511, ITPA, PIM1, HACL1, RFXANK, ANXA8, PLEKHA3, ROR2, RBP7, MRPS26, PPEF1, BAD, NECAB2, OBI1, TUSC3, GTF2F1, PDLIM5, MAST2, FGR, S100A8, FMOD, OTUD6B, DHX36, RB1, PIAS3, SETD1B, PHETA1, CEP290, FEZ2, ABCA9, SMAD6, IYD, IMMP1L, PTPN7, CSNK1A1, IRX3, DET1, SCYL3, NDUFA6, PARVB, PAFAH1B1, PDPR, ACAT1, NUDT18, SKA3, LAX1, MRPL1, GK, SKIC2, TNFRSF25, WDR13, PRKAB1, CYP4B1, ASB2, MT1E, SRGN, AEBP2, PNKP, NDRG4, UNC80, SIX2, SPACDR, ZFP2, CAPN7, UTP14A, MTREX, SBSPON, PUS3, FAM186B, RLF, AKAP1, DYNLRB2, AJUBA, TRERF1, ACER3, KNTC1, ZACN, SCN1A, NANP, GABPB2, ULK1, HADHA, PPP1R15A, SV2A, EFEMP1, RIN1, LILRA4, UTP3, MLLT11, EXOSC9, MYH15, PGAP1, SNX20, SMTNL1, HSD17B12, FAM107B, ACER2, BRAF, RXYLT1, IRF9, THUMPD2, MAMDC2, RAMP1, PPM1D, SLC2A3, HP, RIOX2, SLC39A2, CDH2, CCL19, PPP2R2B, FNTA, RCC1, SAP30L, PEBP4, RNF141, CPA5, NTS, FILIP1L, HAPLN3, MPG, STRA8, LENG9, PLPBP, PFKFB3, IFITM5, ADGRE1, PLCB2, EPSTI1, TMEM132E, RPL27A, ZNF2, SEC14L5, AQP4, THAP1, CD40, CYB561, KCNK2, RPS25, SMG5, RFC5, HAGHL, EXT2, DGKH, SCN3B, TMEM181, MCUR1, CDC45, BCL7B, THYN1, ACADVL, PPP1R36, AEBP1, ITGB7, RYR3, RPS15A, DHRS1, CDC42EP4, INIP, CDC40, ARL10, RPL18A, TUB, TAP1, AKTIP, ACVR2B, MRPL17, MGAT1, KHK, EVI2B, FASN, CRLF1, CILP2, GNAT1, DCAF12, PKN3, SIRT5, ENSA, ADORA2B, ADM, ITGB6, ABCA3, TBCK, KIF1B, XRCC4, H1-2, DNAAF10, PGM2, NAPEPLD, VMAC, HEATR4, FAN1, ISCA2, TGM3, MYH7B, TRIM32, PEX12, ANKRA2, FOXS1, YBEY, ANKRD61, PAX7, ZNF132, SCFD2, RGMB, UPF3A, BCAR1, PDE4A, COG2, EIF2S1, RPL26L1, IFNGR2, DDX55, TMEM185A, CD320, CCN5, SMIM11, PPP1R27, CTNS, R3HCC1L, NFATC1, PIAS4, MAOA, CLDN10, GPCPD1, ZC3H6, NTNG2, TSPAN13, C3AR1, ENKUR, ABHD17A, KCTD9, ACSF2, TMEM39B, ITPKA, UROC1, NUCKS1, DCAF16, RANGRF, CXCL10, ZNHIT1, IL21R, PKMYT1, KBTBD8, KCNH2, MOSMO, ZFR, TRIM7, USP4, ZBP1, PDLIM2, FAM20A, R3HDM1, MYO5B, CACTIN, CARMIL2, DOCK2, ZNF830, SLX1A, SASH1, SPTBN2, AP4M1, VPS4B, SCYL1, TMEM161A, HELB, NLE1, WDR45, COL20A1, RFNG, SESTD1, NAIF1, CYB5R5, CCNB2, GRIN3A, GATAD2A, GSTM3, MAMLD1, CDK1, CBLN4, ADAP1, CLEC7A, RPL36, ALKBH5, LRRC42, RDH5, ASPN, TMEM79, LRRCC1, CD5L, CCN1, DPH5, ABHD1, LRIG2, ISG15, PPA2, C1orf167, PRG4, CD48, PHOSPHO2, ATP1B4, GAREM2, ZNF282, GDI2, THRSP, MCHR1, TRMT10B, C2CD4A, RGS13, IL18BP, MYPN, GLCCI1, PYROXD1, THAP4, CX3CR1, ZNF750, QTMAN, PACSIN2, KIF5B, MRPL10, CHORDC1, PLEKHF1, CUL2, BAX, NCF2, CMTM7, RNPS1, PNPLA2, CCNYL1, SP140L, PIGQ, HMGCL, DZIP1L, C1S, INTS5, RDH14, GLA, AMDHD1, TMEM120A, SSC4D, PPP1R1A, SLC3A2, TULP4, ISLR, C18orf21, CEP162, RBBP5, PAN2, CD6, RNF170, GOT1, NOP56, SLC9D1, GSS, MDP1, ADGRD1, GOT2, GRHL1, PCGF5, GSTA1, SBK2, PPM1F, ELN, USP3, CSMD2, KAT7, CLK3, SKA2, SSR4, C1QC, CDH15, KLC1, BDH1, PODXL2, SIRT6, AKNA, MRPL58, SFRP4, PAPLN, LAMP3, CSNK2A1, MPND, PIH1D1, GGA3, TBC1D31, YEATS4, LLGL2, MED19, FCSK, TIGD7, NPR1, TSPYL1, ACSS1, CYP2S1, CBX3, CDC16, NECTIN2, DUSP16, GABRE, MTMR14, HTRA1, RHBDD1, LRRN3, PLCE1, LIMD2, PCBD1, ZNF787, NTPCR, INSIG2, OMD, CHAC1, SYNJ2, TP53INP1, BRME1, TBC1D32, HK3, C1orf146, ARHGAP25, PARL, SLC41A2, NHERF4, ARSA, POT1, CHI3L1, GBP4, CAPN10, POMT2, DNAJC9, EXD1, CCDC102A, QSOX2, LIMK2, RABL3, RASGRP2, FOXJ3, GLYCTK, DNAJC19, SAAL1, HPS5, FBXO24, PRKN, ARL4D, MRPS10, ACOT8, RNF40, TPI1, RAB7A, RASL10B, MARK3, ACOT13, FZD9, COL11A2, HARBI1, PLAGL2, RIC3, WNT2, NAA15, POLR2E, BAG1, GTF2A2, CTBP1, PGM2L1, SLC25A27, PATZ1, ARL14EP, GARIN5A, SLC66A3, MIB2, PREPL, CRTAC1, TTK, NUP210L, NEB, TRMT44, COMMD1, MAFB, POP5, BMI1, ESPNL, UROS, CYP20A1, DGAT2, TRMT2A, SSBP1, HERC6, CCDC88C, SDC4, SLC6A6, ZNF614, ALDH5A1, TMEM177, UTP18, MAML3, FKRP, ANGPTL7, MRPL45, MFAP1, SLITRK6, SACK1D, CD274, LRRC20, EIF2B3, ZFAND2A, PPFIA3, ID1, INHBA, WDFY2, PI4KB, RHBDL1, UBA7, ECE2, DPY19L4, PLP1, BEND7, DARS1, TRIM35, PRMT3, LRRC66, PNO1, PATL2, TFPT, SLC16A7, DSTYK, TGIF1, PCSK4, CDKAL1, PSMC3IP, FRAS1, PRR12, ZBTB5, PITRM1, PLEKHA8, FYB1, EMP2, RREB1, MRE11, EIF4E, STMN2, CCL5, KDM8, BCL2L13, RSPRY1, PRDM16, EPHA1, IRF2BPL, TSLIG3B, GJA5, GAS2, DLG3, SLC10A3, POLR1D, CD36, TARS1, ZFP92, UGGT2, CCNE2, HNRNPK, CTSL, PDZD11, CPM, EEF1E1, ZMYND12, RERE, FUT8, MAPRE2, FGB, GTF3C6, STRADA, HSD17B14, AURKB, ARL8B, IRAK4, NIT1, LAMTOR2, PPP1R3F, CLTB, CDK13, RPA2, VPS35, S100A12, SOD2, ZNF354A, CLIP1, DNAJC11, MINDY1, ACADL, NGFR, PRKACB, APOL6, FOXO6, ALOX5AP, RPL35, UCHL1, GINS4, PIP4K2A, HOXC4, LGI4, KCNA7, MARVELD1, SLIRP, GAA, RNASEL, TRMT5, NPR3, RGS9, RNF125, CPAMD8, PSMD14, TRAF2, MRTFA, EMID1, GNB2, ANGPTL5, EPCAM, SPTLC3, FTH1, TLNRD1, LOXL3, ITGAE, KCNT2, STK25, ACAN, HOXC5, GATAD1, PLA2G4A, FARSB, ATG4C, ELAPOR2, ZNF432, SEMA3F, PDE3A, COMP, CLGN, WARS1, DPH2, VEZF1, RETREG1, NUDT9, ATOSB, RAB15, EML6, PTPN3, TMEM128, LOXL4, KRT80, DMPK, RPL21, ADGB, PSKH1, ARHGEF16, BAMBI, BZW2, KIF15, RND2, ZNF652, WDR18, GANAB, RIPK3, UBE2K, ADCY3, LRRN2, FAIM2, CYTH3, STAU2, ALG14, SNAPC1, ADAMTSL4, WDR4, HBP1, OARD1, GNG7, GLMP, PTPRR, ZCWPW2, URM1, PRIMPOL, PAQR9, NIFK, DENND4B, ANKEF1, ARL5A, EIF4EBP1, DBF4, AR, HSD17B8, BCL2A1, KIT, CEACAM1, PHB1, MAP6D1, FAM76A, FAM169A, TIMM10B, PSRC1, MFAP3L, EPB41L4B, EMD, STARD10, PARP14, EPHX2, SUSD2, MTX1, GPHN, PTX3, UBE2Q1, PPP1CC, PFDN6, PTGIR, TAX1BP3, SAP30, FAM151A, PITX1, TMEM98, SLC35B1, PPT2, DCUN1D5, ROM1, LRRC27, SETMAR, ZNF674, CACNA1D, SCN2A, FRMD4B, P3H4, PECAM1, ETV4, LAPTM4A, CSDC2, SMAD4, RESF1, SLC27A1, EEF1AKMT3, PBRM1, HLTF, ZFYVE19, APTX, AP1S1, CNTN3, NFX1, ADAMTS8, NIF3L1, MAGEE2, ABCA6, EFHB, FLVCR2, BICD1, ADGRB1, RET, ZRANB3, ZNF654, DND1, COX10, GLT1D1, SURF6, LRP5, TSTD1, BRI3, USP42, XRCC3, PKNOX1, LRIF1, ANGPTL8, ABCA1, TAGLN, SPPL2B, COX8A, MST1R, BRPF3, SLC16A13, SRC, ORMDL2, MCCC1, NCKIPSD, LHPP, TOR1B, KPNA6, TERB1, PROM1, PTGS2, NFE2, MAPK15, TMEM8B, ABCD4, SH3KBP1, LSM1, PSMA6, PITX2, VAMP4, PYCR2, TSC22D2, SMC6, SEC22B, IL33, PRPF40B, MED27, MIA, AKIP1, SCRN2, CDKN2C, FLAD1, CUX2, RAB27B, ATAD1, PROX2, CASTOR1, MCRIP1, FAM174B, MOSPD1, ENTPD1, EXD2, HYAL1, RPUSD3, NMRAL1, PON1, EGLN2, EHHADH, CASQ1, NOA1, PHF19, WDR41, PAAF1, SF3B4, FCRL5, MAP3K14, TMEM184C, PI15, GDA, FBXO47, TMEM14A, CREB3L4, TTPAL, ARIH1, NEDD9, CDKL2, WAPL, GDPGP1, TPRG1L, GAPT, NCBP1, MFAP5, CASZ1, PLS1, CEP170, SLC25A53, KLHL21, STARD5, UXT, CD180, DDX11, PMM2, TMED6, PEX13, MYO5C, NNAT, WDR74, CD1E, H2BC21, SOS1, CYP1B1, KLC2, STK31, NTSR2, TMEM11, ADRA2B, SLC35C1, TBC1D8, KIF11, NRIP3, LYPD1, UNC5B, TENM3, TMT1B, MAP3K9, MRPS35, SLC60A1, PCDH17, CCL22, TMEM87A, VPS33A, PIBF1, UBR2, CDC6, TSPAN9, NIPAL4, SSBP3, LOXL2, PRXL2B, ZFAND1, PLAT, ZNF777, LIG1, ZFP3, GTF2B, TSPYL4, IAH1, TTC39A, ARL6IP4, CLDN5, PDK1, TTC32, STX1A, BRIP1, METTL8, PIGL, CHCHD4, FUOM, PLEC, TNFAIP6, MRPL19, WSCD2, SLC46A2, STX17, SLC30A4, GALC, CCL1, LENG1, DBI, MEA1, CDC20, AIMP1, CC2D2A, SF3A1, LPAR3, LDHA, THOP1, MTRF1L, EDN1, ARF4, ZNF484, B3GALT1, PLTP, SCN4A, ENPP6, RPS20, UBXN7, DNAJB2, GPNMB, RAD50, ZNF407, KIAA1755, RECQL4, MRPL50, IKBKG, KCTD6, MRPL40, RAB7B, ZNF382, TMEM129, TAF1A, ELL, ACSM3, FAM13A, MCU, GPRC5B, MKI67, NPTXR, CHMP4B, SATB2, DLGAP5, GAMT, NAT14, BFSP1, GDPD1, RAPGEF4, ESPL1, FABP3, BRF2, PALMD, TTYH2, PSPH, PALLD, UBE3D, STON2, CECR2, KIF2C, TNFRSF4, LMO4, PDIA5, ARHGAP27, FLNA, RPP38, TF, SV2B, EIF3M, PLIN2, ZDHHC16, POLA2, CNST, ST6GAL1, COL22A1, ERAS, RAPGEF1, PDE6D, IMP3, DNAJC2, ZNF33B, DNHD1, RPL28, YWHAG, ABHD3, CPQ, PKIG, CNOT1, SARDH, PCBP1, TKTL2, INPP4B, HDAC2, NCMAP, DIS3L2, BLVRA, ZBTB8A, SLC25A14, SELL, BMP2, PLEK, ATE1, CUBN, JUN, ELP1, CCR2, ANK1, ELL2, MTIF2, DCAKD, CCN2, GIPC2, ZSWIM6, SETX, HBEGF, RAB21, GRWD1, HHIPL2, DIP2C, MTO1, PPM1G, ZNHIT2, ZNF451, TAF3, CADPS2, CCDC22, POFUT1, GSTA4, MX2, LRRC46, CD27, PDCD1, SNCG, FBXO28, ZCRB1, TK2, GSTM1, DHX32, CD300LG, TRAPPC6A, SLC16A10, OSBPL6, C1QTNF5, FAM89A, CUL4A, ITFG2, CAPS, ALDH16A1, ZNF184, SERPINB6, TNC, ESRRG, RYR1, CPSF2, NXF1, FPGS, ALKBH2, IFITM3, C1QTNF2, SLC18B1, DNAAF2, SPRTN, DIPK1B, SRXN1, SLC28A1, UBE3B, NR2F1, CBX5, TRAF5
Column: 12864_2018_4871_MOESM3_ESM.xlsx-Additional_table_2_txt-Unnamed_18
Caption: In total, 10,**3**  All information about the cis and trans-eQTLs identified from RNA-Seq and genotyping data of Nellore steers population. (XLSX 2154 kb)

Genes (307): SEMA3G, DCHS1, FDXR, SLC39A2, DNAAF8, NTNG2, RIOX2, ALDH1L2, KLHL41, PRAP1, NT5DC1, CHMP5, C4A, BMF, PAQR8, HTRA1, SIRT5, STX12, PSMG1, NOPCHAP1, ABCA1, NISCH, CD70, CIRBP, UROS, SMARCD1, EFHC1, CNP, MCF2L2, ABCF1, MYO1E, MRPL10, CTSA, GCFC2, NPEPPS, TRIM40, PLA2G4A, PA2G4, LAMP3, GSTA4, SH3BP5, GEM, TULP4, SEC24C, DENND1C, PRMT3, EHMT2, EML2, HOGA1, DNAJC19, C6orf62, ACOT13, BRME1, PARG, CPQ, MAPKAPK3, ALDH5A1, ESYT1, VAV1, DESI1, ARHGEF40, CERS2, ZSCAN9, CPNE8, DCDC2, KSR2, BBS5, ZBTB49, COL20A1, LIMS1, MMP15, KIAA0319, RAP1B, TRIM3, OAT, RCAN2, TUBGCP2, NDUFA6, CALY, FAM174C, TRIM10, GCM1, TSPYL4, EIF4EBP2, GPR4, MIDN, MRS2, MFN1, METTL21C, NPC1, VASN, EXOSC10, NFX1, ITGB1BP1, NDRG2, LHPP, ZNF219, FAM120B, EFNA2, TTYH1, DNAJA3, SARDH, STX5, FAAP100, TDRD6, SRSF7, SP2, CFAP20, CPT1A, ELMO2, NAIF1, PTPRR, KCNE2, ADGRE1, KHSRP, FSIP1, THSD1, SMPDL3B, PYM1, CYP39A1, COL6A3, SLC25A41, PDCD2, GCC2, PPP1R10, CDIP1, METTL17, SDC2, CD40, HASPIN, ACSBG2, ISM2, DNAJC7, EFHD1, SLC41A2, MCCD1, DHRS1, ZCCHC8, GALNT5, LTB4R2, BRWD1, DHX32, NRSN1, DAZAP1, TMEM253, ASPA, SLC35H1, BCCIP, GNG10, HAPLN3, SLC25A27, CDH22, MLXIP, TRIB3, ADAM12, ELOVL5, DNER, FBXO9, NT5DC2, CILK1, SCYL1, XRCC6, KNTC1, PCSK4, CCHCR1, GALM, ZC3H10, PPP1R8, EPHA6, UHRF1, CSNK2A2, DPY19L4, CNR2, EWSR1, AIDA, BAG1, EPCAM, PSMB1, SMPD1, MMP9, SECISBP2L, GPLD1, REEP6, HAUS6, FXR1, PRSS54, KCNK2, SV2B, ORC2, TCF19, SYNJ2, CIDEB, WRAP73, DNAH1, LRIG2, OPA3, TBCK, ARSB, WDR90, PARD6G, IFNAR2, CNIH3, APC2, HMOX2, MMP19, TRIM68, DNHD1, PPIL3, NIF3L1, CCDC62, ZNF483, NOP9, KCTD18, FADS6, RIOK3, SLC12A5, TBC1D32, KBTBD12, HOOK3, HHIPL2, THBS4, EXOC6B, CPSF6, COX14, APBB1, PLEKHM3, CAPN15, ANKRD66, ITGAE, CLGN, CYP4B1, TRIM21, GABBR1, ARK2C, CRTAC1, SLC44A4, ERMP1, TPP2, SULT1C3, ALAS1, TLN2, BUB1B, GAMT, INPP4B, SIN3B, C2CD3, TSPAN11, XRCC3, CLIP1, CPSF3, PPP1R14C, ADAMTS14, NKX1-2, RDH14, SERAC1, OTUD6B, TRIM15, MSH2, PROM1, OSBPL7, JPH3, EIF2AK4, SPR, RAB40C, ZNF391, GET1, NDUFS7, SLC25A23, CEP162, ADAMTS4, CDH17, DNAJC25, HECW1, PLTP, SH3RF3, TDP2, PPP1R16B, TMEM14A, ATP6V1G2, DGKA, NMRAL1, DDX39B, TMEM128, AEN, RANBP9, MED27, SETDB1, STAB1, DDR1, MCRIP2, TUSC3, ZNF335, PLA2G7, GTF2H5, SLX9, AASS, DLL1, PLAT, ASAP2, UNC5B, WFIKKN1, ZNF684, TMEM117, SHB, FBXL16, GPD1, MORN4
Column: 12864_2018_4871_MOESM5_ESM.xlsx-annotation_cis_eqtls_vcf_txt-Unnamed_6
Caption: (less than 1 %) revealed that 66 and 34% of cis-eQTLs (see Additional file **5**)  Variant effect annotation of cis-eQTLs by VEP tool. (XLSX 212 kb)

Genes (285): XRCC6, UHRF1, TSPYL4, LRIG2, SDC2, NPEPPS, KCNE2, HHIPL2, COL20A1, CLGN, KHSRP, MIDN, NOPCHAP1, MMP19, KCNK2, FDXR, MCF2L2, NOP9, UNC5B, KLHL41, ZSCAN9, TBCK, HOOK3, MED27, ELMO2, CD40, ASAP2, NTNG2, JPH3, SMARCD1, SLC41A2, DNAJC25, INPP4B, TCF19, HAPLN3, ESYT1, PPP1R16B, TUSC3, NKX1-2, LHPP, MCCD1, DCDC2, EPCAM, OTUD6B, TRIB3, DHX32, DNHD1, MYO1E, SMPD1, OAT, METTL17, FAM174C, VAV1, STX5, EHMT2, GALNT5, PWWP3A, WRAP73, EPHA6, DNAJC7, ERMP1, SULT1C3, MMP15, RAP1B, MAPKAPK3, CPSF6, SLC12A5, SEC24C, DPY19L4, RIOX2, FAAP100, BMF, ZBTB49, SLC25A27, COX14, SV2B, OSBPL7, XRCC3, SETDB1, TRIM21, HOGA1, MRS2, LIMS1, PARG, RAB40C, PYM1, C6orf62, TLN2, GSTA4, KIAA0319, CILK1, TRIM3, TRIM68, GABBR1, FXR1, WFIKKN1, KSR2, SMPDL3B, CDH17, ZNF219, SLC35H1, PRSS54, ADAMTS14, UROS, TULP4, COL6A3, TTYH1, ALDH1L2, SCYL1, PRAP1, CCHCR1, SLC44A4, REEP6, RIOK3, HASPIN, ASPA, PLA2G4A, TBC1D32, TMEM253, DLL1, STX12, ALAS1, OPA3, ACSBG2, GPD1, CIRBP, DDX39B, ADGRE1, EML2, MSH2, GPLD1, EIF2AK4, GCFC2, ABCA1, GCM1, PTPRR, BCCIP, PLTP, EWSR1, PPP1R8, SLX9, ATP6V1G2, CHMP5, EXOSC10, GPR4, FADS6, SHB, SYNJ2, SLC39A2, TDP2, MRPL10, RANBP9, NT5DC2, CALY, CNIH3, MCRIP2, CLIP1, ALDH5A1, RCAN2, THSD1, TRIM10, CD70, CFAP20, STAB1, CPQ, HECW1, SLC25A41, EIF4EBP2, PROM1, PLA2G7, ARK2C, GNG10, CRTAC1, BRME1, CERS2, GET1, NRSN1, PA2G4, NDUFS7, TMEM128, TRIM40, FBXO9, SECISBP2L, DNAJA3, ZNF483, FBXL16, TDRD6, GALM, TMEM14A, SLC25A23, SH3RF3, MORN4, EFHD1, ANKRD66, NDUFA6, PCSK4, NISCH, DESI1, NAIF1, GAMT, SP2, APBB1, ZNF684, LTB4R2, DNER, TSPAN11, DNAAF8, DENND1C, CNR2, RDH14, ZNF391, EFHC1, HAUS6, DHRS1, CAPN15, ABCF1, SIRT5, NIF3L1, SERAC1, SARDH, BUB1B, SIN3B, WDR90, CYP4B1, PAQR8, PLEKHM3, ADAM12, FAM120B, PARD6G, PRMT3, NPC1, EFNA2, CPSF3, KNTC1, CPT1A, FSIP1, C2CD3, NFX1, GTF2H5, TPP2, CCDC62, SEMA3G, CIDEB, CDH22, NT5DC1, SH3BP5, CNP, PDCD2, ITGB1BP1, KBTBD12, KCTD18, BBS5, GCC2, TUBGCP2, DGKA, SRSF7, AIDA, ZNF335, TRIM15, PSMB1, MMP9, HMOX2, ACOT13, DCHS1, PSMG1, EXOC6B, ORC2, AEN, ITGAE, CTSA, SPR, THBS4, PPP1R10, GEM, IFNAR2, ELOVL5, BAG1, METTL21C, ISM2, CPNE8, LAMP3, APC2, ZC3H10, CYP39A1, DNAH1
Column: 12864_2018_4871_MOESM5_ESM.xlsx-annotation_cis_eqtls_vcf_txt-Unnamed_16
Caption: (less than 1 %) revealed that 66 and 34% of cis-eQTLs (see Additional file **5**)  Variant effect annotation of cis-eQTLs by VEP tool. (XLSX 212 kb)

Genes (375): ZNF536, ZNF521, PDE6D, LMX1A, ASPHD1, OPRD1, PML, METAP1D, MYO5B, RAP1B, TCL1B, USP22, PSD3, WNT4, SYNDIG1, SCAPER, LRFN5, MTA3, NEDD4L, RAB31, FABP3, RNGTT, PTPN13, UNC45A, ACIN1, SGK1, ST14, ASAP1, ZCCHC8, FAM168A, PUM2, TG, CHIC2, TM9SF3, LOXL2, SLC4A10, EIF2AK4, TMEM61, TRIM23, CLIP1, TMEM270, SLC27A6, CD300LG, ARHGAP28, ST8SIA1, EVC, TMEM132B, CHD1L, HEPACAM2, PTCD2, TAFA5, PROM1, KLHL29, PLPPR5, NEK10, SNTB1, GSDMC, PKIB, RAB27B, PUSL1, STOML1, PPARGC1B, ATRNL1, THBS1, CFAP77, PRDM6, CHCHD3, TBC1D9, GRM7, NFIB, TSEN2, C11orf52, TRIM62, SNTG1, TMCO4, KCNT2, CHST9, POLR3B, DGKI, ADCY7, TMEM87B, MCU, STX6, FUT8, MLXIP, ASXL3, ZNF385B, MFSD1, PHACTR1, FBXL14, CRTAC1, GAD1, GABRB2, TESPA1, IL31RA, OCA2, CFAP126, PLCB1, NF1, ARHGAP29, BUB1B, LIN7A, DGKB, WDFY4, FSHR, DTNA, PPP2R5A, ARHGAP10, MFNG, PXK, GRIN3A, DNAH8, RERG, LPL, MACF1, PHGDH, SCTR, CSMD2, EXD2, C12orf56, PTPN3, ITSN1, APOB, ZNF804B, SATB1, EFHD1, SLC25A15, DLK1, C6, MTRF1L, RAB19, PLCG2, PELI2, SOCS3, RORB, PRKG1, ADAMTSL1, PLPP3, NCAPD3, TRIM11, DOCK6, ZFAT, GRIK3, BFSP2, FAT1, NR3C2, LAMA1, RPS6KC1, RABL6, SLC35F3, NCS1, TBC1D16, SETDB1, SCN4B, CERS2, HS3ST1, KGD4, EPM2A, KNTC1, DUSP4, CARMIL1, PTPRM, PKD1L3, PRDM2, OLFML2B, ITIH5, PRUNE2, CA10, ANHX, KICS2, COL25A1, SNAPC3, CENPH, PPFIBP2, SH3BP5L, PRKCH, UTP25, LMAN1, ZAP70, COPZ1, EPB41L2, CALD1, CTNNA3, NAIF1, CDH18, SLC5A2, HNF4A, GALNTL6, MMP8, OSBPL3, LRRC49, RYR3, CFAP144, CLSTN3, TOR1AIP1, SYPL1, CBLB, PRKCE, ATP2B2, CNOT2, TMEM117, MAP2K5, CALN1, MMD2, ELP1, ANKS6, ADAMTS20, NBAS, BLTP3A, PTPRG, ADAMTS4, NDUFAF2, XXYLT1, CPTP, NYAP2, PDGFD, PATJ, TRIM2, C8A, SFXN1, SCAMP5, OR2A2, TRPM3, DPP8, MKRN1, RPH3A, CCDC183, CCDC9, KCNQ5, THSD7B, SMUG1, ATG4C, NCAM2, ANK3, LAMC3, EXOC4, CAPN5, CPNE5, MYO16, CFAP20, MMP15, KCTD13, TTC7A, NLRC5, KCNN2, PDS5A, SECISBP2L, KLHL2, KCNMB4, PTPRT, ST3GAL6, CSNK2A2, TNS3, CYB5A, METTL15, RUNX1, EVC2, LRRC8B, XYLT2, CYP4B1, HPGD, NGEF, TSPAN11, MAT1A, LRRC8C, MSRA, PDE4D, ASTN1, LRRC1, SAFB2, MMP27, TGFB1I1, UVRAG, ANXA7, ACYP2, SPR, ZNF423, SLC37A3, ARHGEF10L, NUP93, CDKAL1, APP, CSE1L, MAFF, TMEM62, RPS29, FHAD1, SV2C, USP38, C14orf119, PKNOX2, FBLN1, PLCXD3, EXOC6B, SHROOM3, SNRPC, CARD10, TMEM163, MAML3, ABITRAM, CCDC141, GTF3C1, ABCB5, KCNH1, LARGE1, CPAMD8, CDC50A, GASK1B, GAS7, SLAMF1, DSCAM, NEMF, MDN1, SLA, ANKFN1, MEI1, CNTN1, NTN1, TOM1L1, SNRNP35, NTN4, TLR6, SDCCAG8, CHST11, SH3BGRL2, CDH6, NSMCE1, FGGY, TTC39B, KDM8, FER, SLC39A11, KCNQ4, SOX5, KCNB2, MYO1E, VWF, ADAMTS6, PRUNE1, SRGAP1, ABCA3, CDC42SE2, KIF23, STRN, ADRA1B, SDK2, GAS2, TRIQK, AGBL3, WDR17, PPM1H, ASIC2, ME3, ACP3, PPCDC, ZNF274, PARP2, SYN2, OPCML, TENM4, BLOC1S6, RBFOX2, CNNM2, GALNT18, LOXL1, INTS11, EVI2B, ENOX1, CRISPLD1, PDZD8, STRADB, PPWD1, SREBF2, FSIP1, SDK1
Column: 12864_2018_4871_MOESM6_ESM.xlsx-annotation_trans_eqtls_vcf_txt-Unnamed_6
Caption: The cis-eQTLs were located in intronic (4**6**)  Variant effect annotation of trans-eQTLs by VEP tool. (XLSX 262 kb)

Genes (341): ANHX, CALN1, PKD1L3, STOML1, PRKG1, ELP1, IL31RA, CALD1, SLC25A15, LARGE1, HNF4A, GSDMC, LMX1A, TNS3, TSPAN11, PPWD1, MFNG, CTNNA3, MMP27, UTP25, TOR1AIP1, CYB5A, ARHGAP10, CPAMD8, XXYLT1, EFHD1, GTF3C1, ARHGAP28, SH3BGRL2, SDK1, C12orf56, PTPRT, DGKI, KLHL2, SFXN1, KCNMB4, FABP3, ACIN1, PUSL1, RYR3, ME3, MMP8, ANKFN1, METAP1D, SDK2, SOX5, EIF2AK4, SYPL1, PRDM6, DSCAM, SRGAP1, FAT1, RORB, SECISBP2L, LIN7A, MFSD1, PPCDC, MEI1, KIF23, FUT8, PSD3, CLIP1, MAT1A, LRRC8B, ZAP70, NAIF1, C6, TTC7A, SYN2, KCNB2, TMEM163, SLA, ST14, TRIM2, DTNA, ARHGAP29, SPR, PTPRG, ZNF804B, KNTC1, CDC42SE2, MARCHF11, LAMA1, BLTP3A, RPS6KC1, ZNF274, UNC45A, BUB1B, RAB27B, CENPH, CPNE5, PTCD2, TMEM132B, ARHGEF10L, CFAP77, PHGDH, STRADB, PUM2, ABCA3, CLSTN3, CYP4B1, CSE1L, SH3BP5L, SNTB1, CHIC2, NEK10, SLAMF1, NYAP2, TBC1D9, FSIP1, SGK1, GAD1, LRRC1, PDE6D, PRKCH, CDH6, MYO1E, NF1, METTL15, CBLB, NR3C2, OLFML2B, PTPN13, TMCO4, RAB19, SLC27A6, PML, PRUNE1, PLPP3, KLHL29, GASK1B, EXD2, NTN1, ANKS6, WDFY4, PLCXD3, ASXL3, NTN4, TRIM62, WNT4, ASPHD1, CNNM2, TENM4, APP, FER, ADRA1B, GAS2, NUP93, ZNF423, SOCS3, SV2C, SATB1, DNAH8, CFAP144, GRIN3A, MMP15, ZFAT, ABITRAM, PXK, PDZD8, TOM1L1, APOB, TCL1B, PLCG2, C11orf52, DLK1, TMEM270, PRDM2, OSBPL3, COL25A1, PDGFD, MYO5B, ITSN1, AGBL3, SCAPER, CPTP, MSRA, PPARGC1B, RNGTT, CNTN1, SNRNP35, ASTN1, STRN, FSHR, HPGD, LOXL1, MACF1, PTPRM, TLR6, ANK3, SLC5A2, KCNQ5, CNOT2, LRFN5, TMEM61, ANXA7, SMUG1, NEDD4L, TESPA1, GRIK3, CA10, ATRNL1, CFAP20, STX6, OR2A2, CAPN5, SCAMP5, ABCB5, KCNQ4, ADCY7, LRRC8C, NCS1, TBC1D16, HEPACAM2, SYNDIG1, TAFA5, C8A, MMD2, TTC39B, ZNF536, CSMD2, FAM168A, LRRC49, USP38, OCA2, MYO16, PKIB, PDS5A, RUNX1, PKNOX2, KCNT2, MTA3, COPZ1, CRISPLD1, EVI2B, CRTAC1, HS3ST1, NSMCE1, OPCML, FBXL14, GABRB2, KDM8, PLCB1, CARMIL1, SLC35F3, EPM2A, NLRC5, SETDB1, THBS1, CARD10, MAML3, PPM1H, KGD4, DPP8, ENOX1, PTPN3, RBFOX2, CCDC141, CHST9, NBAS, EVC, MAFF, ADAMTSL1, SDCCAG8, EXOC6B, SNAPC3, ZNF385B, PELI2, PARP2, MCU, NCAM2, NEMF, UVRAG, ST8SIA1, MDN1, SNRPC, SNTG1, TRIM23, NCAPD3, RAP1B, ADAMTS20, ATG4C, TRIM11, RERG, FHAD1, C14orf119, EXOC4, FGGY, TMEM87B, BLOC1S6, PPP2R5A, TRPM3, ACP3, USP22, FBLN1, CDH18, PLPPR5, CDKAL1, PRKCE, WDR17, RABL6, TRIQK, CDC50A, RPH3A, ITIH5, GALNT18, OPRD1, EPB41L2, SCTR, DGKB, CCDC183, THSD7B, ACYP2, CERS2, GAS7, TM9SF3, CCDC9, SHROOM3, SLC39A11, KCTD13, SLC37A3, DOCK6, ADAMTS6, PPFIBP2, CFAP126, CHCHD3, TSEN2, KCNN2, PATJ, POLR3B, PROM1, MTRF1L, ZNF521, PRUNE2, ST3GAL6, PDE4D, KICS2, TGFB1I1, CHST11, CD300LG, LAMC3
Column: 12864_2018_4871_MOESM6_ESM.xlsx-annotation_trans_eqtls_vcf_txt-Unnamed_16
Caption: The cis-eQTLs were located in intronic (4**6**)  Variant effect annotation of trans-eQTLs by VEP tool. (XLSX 262 kb)

Paper: PMC6020320
